Paper: PMC2794539
Gene lists read by software from the paper's tables and supplementary files (Rummagene). Names were converted to human gene symbols, whatever the organism studied; row order is not kept.

Column: pone.0008461.s001.xls-Supplementary_Table_1-Unnamed_2; pone.0008461.s002.xls-Class_comparison-Unnamed_8
Caption: unique genes that significantly discriminated between higher and lower MITF cell lines (p<0.001, FDR<1%; **Table S1**)  The 96 genes identified by class comparison as significantly differentially expressed between higher and lower MITF melanoma cell lines, ranked by log2 ratio.(0.04 MB XLS)  Click here for additional data file
Genes (88): ABCC2, ACOX2, AKR1C1, AP1S2, APOBEC3G, APOE, ASAH1, BCHE, C1orf21, CAPN3, CCN1, CHCHD6, CPN1, CRISPLD1, CSRP1, CTNNAL1, CTSH, DCT, DRC9, EBF2, EDNRB, ERRFI1, GALM, GBP1, GLIPR1, GNPTAB, GPAT4, GPNMB, GPR143, GSTP1, HACD1, HIF1A, HS3ST3A1, IFT57, IFT81, IGFBP6, INHBA, INPP4B, JUN, KYNU, LGALS3, MGLL, MIMS2, MITF, MLANA, MREG, NFE2L3, NREP, NRP1, NSG1, PEX13, PIR, PLAUR, PMEL, PRKD3, PROS1, PSCA, RAB21, RAB27A, RAB38, REPS2, RHBDF1, ROPN1, S100A16, S100A4, S100B, SDCBP, SEC11C, SERPINE1, SGCD, SLC18B1, SLC45A2, SNCA, SORT1, ST3GAL6, ST6GALNAC2, STK17A, TGFBI, TIMP2, TMC6, TNFRSF14, TSPAN5, TYR, TYRP1, UBL3, VCAN, WIPI1, ZNF362

Column: pone.0008461.s002.xls-Filtered_gene_list-Unnamed_1
Caption: After stringent microarray data filtering (**Supplementary Information S1**)  Data filtering; filtered gene list; class comparison; comparison with Hoek et al. signature; comparison with Folberg et al. data; primers used for qPCR.(0.67 MB XLS)  Click here for additional data file
Genes (470): A2M, ABCC2, ACAA2, ACAT2, ACOX2, ACP6, ACYP2, ADAMTS1, ADM, AIM2, AJAP1, AK5, AKR1C1, AKR1C2, ALB, ALDH1A3, ALDH6A1, ALDH7A1, ALG9, ANGPTL7, ANLN, ANO1, ANXA1, ANXA2, ANXA3, AP1S2, APEX2, APOBEC3G, APOC1, APOC2, APOD, APOE, APP, ARMCX1, ARMCX2, ASAH1, ASPA, ATP6V1A, AZI2, B2M, BAALC, BASP1, BATF3, BCAT1, BCHE, BEST1, BEX3, BEX4, BID, BTG1, BZW1, C1D, C1QTNF3, C1orf21, C21orf91, CA8, CALD1, CAPG, CAPN2, CAPN3, CASP1, CASP4, CBR3, CCDC59, CCN1, CCNE2, CD200, CD302, CD9, CDH19, CDK2, CEP15, CHCHD6, CHPT1, CHST11, CITED2, CKAP4, CKS2, CLEC2B, COL5A2, COL9A3, COPS3, CP, CPLX2, CPM, CPN1, CPQ, CPSF4, CPVL, CRISPLD1, CRYAB, CSE1L, CSF2RA, CSRP1, CSRP2, CTNNAL1, CTNNB1, CTSB, CTSC, CTSH, CTSV, CTSZ, CUBN, CXCL8, CXCR4, CYB5R2, CYBRD1, CYTL1, DAZ2, DCT, DDX3Y, DENND2A, DHRS3, DKK1, DKK3, DLGAP5, DNAJA4, DNAJC12, DNER, DNMT3L, DPYD, DRC9, DUSP10, DYNLT3, DZIP1, E2F5, EBF2, ECHDC1, EDNRB, EFNA1, ENPP2, ERAP2, ERO1A, ERRFI1, F12, F2R, FABP5, FAM3C, FAP, FAS, FMO5, FN1, FNDC3B, FOXP1, FTH1, FTL, FXYD3, FXYD5, GALM, GALNT5, GBP1, GDF15, GIMAP2, GINS4, GLIPR1, GLRX, GMPR, GPNMB, GPR143, GPR19, GSDME, GSN, GSTM3, GSTO1, GSTP1, GYPC, HACD1, HACD3, HIF1A, HLA-A, HLA-B, HLA-C, HLA-DMA, HLA-DPA1, HLA-DPB1, HLA-DRA, HLA-DRB1, HLA-DRB5, HLA-G, HMGB2, HNMT, HPGD, HS3ST3A1, HSPA1A, HSPG2, HTATIP2, HTR2B, HTRA1, ID2, ID3, IDI1, IFI16, IFI44, IFITM2, IFNGR2, IFT57, IFT81, IGFBP6, IGFBP7, IGSF1, IL13RA2, IL2RA, INHBA, INPP4B, IQGAP2, ISG15, ISG20, ITGA4, ITGB5, ITM2B, JUN, KHDRBS3, KIAA0408, KIN, KYAT3, KYNU, LAMA4, LAMB1, LAMC1, LGALS1, LGALS3, LIMS1, LMAN1, LOXL3, LOXL4, LPAR6, LPXN, LSAMP, LUM, LXN, LY96, MAGED1, MAGED2, MAGED4, MAGEH1, MANSC1, MAS1, MATN2, MCFD2, ME1, MGLL, MGP, MGST1, MGST2, MIA, MIMS2, MITF, MLANA, MLIP, MLPH, MMP1, MMS19, MND1, MOXD1, MREG, MRPS6, MSMO1, MT1B, MT1H, MT2A, MT3, MYDGF, MYLK, NAP1L1, NDC80, NDUFC2, NECTIN3, NFE2L3, NOC3L, NOP58, NQO1, NR0B1, NREP, NRP1, NSG1, NT5E, NUP37, OAS1, OCIAD2, OLFM1, OPTN, OXCT1, P3H2, PAK6, PARP8, PARP9, PCDHB14, PCOLCE2, PDCD4, PDE4DIP, PDLIM4, PDZRN3, PEX13, PFN2, PGM1, PHGDH, PHLDB2, PHYH, PIK3CD, PIK3R3, PIR, PLA1A, PLA2G4A, PLAAT3, PLAT, PLEKHA4, PLIN2, PLOD2, PLP1, PMEL, PML, PON2, POPDC3, POSTN, PPIC, PPP1CC, PPP4R3A, PRDX1, PRDX2, PRIM1, PRKAR1A, PRKD3, PROS1, PSAT1, PSCA, PSMB8, PSMD11, PSMD6, PSPH, PTGR1, PTOV1, PTP4A1, PYCARD, PYGL, QDPR, QPCT, QPRT, RAB21, RAB27A, RAB31, RAB32, RAB38, RAI14, RCN1, REPS2, REV3L, RGS1, RGS10, RGS17, RHBDF1, RHOBTB3, RHOQ, RNF146, RNLS, ROPN1, RPS4Y1, RTP4, S100A10, S100A13, S100A16, S100A4, S100A6, S100B, SAMSN1, SAT1, SCCPDH, SCHIP1, SCIN, SCML1, SCRG1, SCUBE2, SDC2, SDCBP, SEC11C, SERPINA3, SERPINB1, SERPINB2, SERPINE1, SERPINE2, SERPINF1, SERPINI1, SGCD, SGCE, SGK3, SH3KBP1, SHTN1, SKP2, SLC18B1, SLC26A2, SLC35G2, SLC38A1, SLC39A6, SLC45A2, SLC6A15, SLC7A11, SLCO3A1, SLCO4A1, SMPDL3A, SNAI2, SNCA, SNRPB2, SNRPN, SOAT1, SORT1, SOX17, SPAG16, SPARC, SPARCL1, SPATS1, SPATS2, SPINK1, SQOR, SSBP1, ST3GAL5, ST3GAL6, ST6GALNAC2, STARD7, STEAP1, STK17A, STXBP6, SYTL2, TCN1, TDRD3, TENT5A, TES, TFPI2, TGFB2, TGFBI, TGFBR2, THBS1, TIAM2, TIMP1, TIMP2, TIMP3, TM4SF1, TMC6, TMED9, TMEM45A, TMSB4Y, TNC, TNFRSF14, TNFRSF21, TPM1, TPM2, TRAF3IP2, TRIM16, TRIM2, TRIM59, TRIM63, TSC22D1, TSPAN5, TTK, TUSC3, TYR, TYRP1, UBASH3B, UBE2R2, UBL3, UGCG, UGT2B28, UGT2B7, VAMP8, VCAN, VEGFA, VIM, WFDC1, WIPI1, WSB1, ZNF226, ZNF521

Column: pone.0008461.s002.xls-Comparison_with_Hoek_et_al-Supplementary_Data_Jeffs_et_al_melanoma_invasion_signature; pone.0008461.s002.xls-Comparison_with_Hoek_et_al-Unnamed_6
Genes (79): ABCC3, ADAM12, ADGRG1, AMIGO2, APOC1, APOLD1, AXL, BCL2A1, BGN, CCN2, CDH13, CDH2, CDK5R1, CEMIP, CITED1, CLCN7, COL5A1, CRISPLD2, CXCL2, CXCL8, DKK1, DKK3, DSE, EGFR, EHD2, ELL2, ERBB3, F3, FBN1, FGF2, FOXD1, GALNT3, GK, GMPR, GPM6B, GPRC5B, GREB1, GYG2, IL6, IRF4, ITPKB, LOX, LOXL2, LZTS1, MBP, MICAL2, MREG, NID2, NNMT, NUAK1, PDGFC, PDGFRB, PHACTR1, PLA1A, PLAGL1, PLP1, PLXNC1, PODXL, PTGFR, PTX3, RENBP, RGS20, RRAGD, S100A1, SLC45A2, SOX10, STC2, TAGLN, TCF4, TFAP2A, THBS1, THY1, TNFRSF11B, TPM1, TPM2, TRPM1, VEGFC, WNT5A, WNT5B

Column: pone.0008461.s002.xls-Comparison_with_Hoek_et_al-Unnamed_1
Genes (41): ABCC2, ASAH1, BCHE, C1orf21, CHCHD6, CPN1, CRISPLD1, CTSH, EBF2, GALM, GNPTAB, GPAT4, GPNMB, GSTP1, HACD1, IFT81, LGALS3, MIMS2, MREG, PEX13, PRKD3, PROS1, PSCA, RAB21, RAB27A, RHBDF1, ROPN1, S100B, SDCBP, SEC11C, SGCD, SLC18B1, SLC45A2, SORT1, ST6GALNAC2, TIMP2, TMC6, TRIM63, UBL3, WIPI1, ZNF362

Column: pone.0008461.s002.xls-Comparison_with_Hoek_et_al-Unnamed_2
Genes (25): ACOX2, AKR1C1, AKR1C2, APOBEC3G, CSRP1, CTNNAL1, DRC9, ERRFI1, GBP1, GLIPR1, HIF1A, IFT57, IGFBP6, JUN, KYNU, MGLL, NFE2L3, NREP, PLAUR, REPS2, S100A16, S100A4, STK17A, TSPAN5, VCAN

Column: pone.0008461.s002.xls-Comparison_with_Hoek_et_al-Unnamed_3
Genes (18): AP1S2, APOE, CAPN3, DCT, EDNRB, GPR143, INPP4B, MITF, MLANA, NSG1, PIR, PMEL, RAB38, SNCA, ST3GAL6, TNFRSF14, TYR, TYRP1

Column: pone.0008461.s002.xls-Comparison_with_Hoek_et_al-Unnamed_4
Genes (6): CCN1, HS3ST3A1, INHBA, NRP1, SERPINE1, TGFBI

Column: pone.0008461.s002.xls-Comparison_with_Hoek_et_al-Unnamed_5
Genes (66): ABCC2, ACOX2, AKR1C1, AKR1C2, APOBEC3G, ASAH1, BCHE, C1orf21, CHCHD6, CPN1, CRISPLD1, CSRP1, CTNNAL1, CTSH, DRC9, EBF2, ERRFI1, GALM, GBP1, GLIPR1, GNPTAB, GPAT4, GPNMB, GSTP1, HACD1, HIF1A, IFT57, IFT81, IGFBP6, JUN, KYNU, LGALS3, MGLL, MIMS2, MREG, NFE2L3, NREP, PEX13, PLAUR, PRKD3, PROS1, PSCA, RAB21, RAB27A, REPS2, RHBDF1, ROPN1, S100A16, S100A4, S100B, SDCBP, SEC11C, SGCD, SLC18B1, SLC45A2, SORT1, ST6GALNAC2, STK17A, TIMP2, TMC6, TRIM63, TSPAN5, UBL3, VCAN, WIPI1, ZNF362

Column: pone.0008461.s002.xls-Comparison_with_Hoek_et_al-Unnamed_7
Genes (24): AP1S2, APOE, CAPN3, CCN1, DCT, EDNRB, GPR143, HS3ST3A1, INHBA, INPP4B, MITF, MLANA, NRP1, NSG1, PIR, PMEL, RAB38, SERPINE1, SNCA, ST3GAL6, TGFBI, TNFRSF14, TYR, TYRP1

Column: pone.0008461.s002.xls-Comparision_with_Folberg_et_al-Supplementary_Data_Jeffs_et_al_melanoma_invasion_signature
Genes (56): ABCC2, AKR1C1, AKR1C2, AP1S2, APOBEC3G, APOE, ASAH1, BCHE, CAPN3, CCN1, CPN1, CTNNAL1, CTSH, DCT, EDNRB, FLNB, GBP1, GLIPR1, GPNMB, GSTP1, HACD1, HIF1A, IGFBP6, INHBA, INPP4B, JUN, KYNU, LGALS3, MGLL, MITF, MLANA, NFE2L3, NREP, NRP1, NSG1, PIR, PLAUR, PMEL, PROS1, RAB21, RAB27A, RAB38, ROPN1, S100A4, S100B, SERPINE1, SGCD, SNCA, SORT1, STK17A, TGFBI, TIMP2, TNFRSF14, TRIM38, TYR, TYRP1

Column: pone.0008461.s002.xls-Primers-Supplementary_Data_Jeffs_et_al_melanoma_invasion_signature
Genes (12): BCL2, CDK2, DCT, GPR143, MITF, MLANA, PAX3, POU3F2, RACK1, RPL32, SOX10, TYR
